Paper: PMC8355628
Gene lists read by software from the paper's tables and supplementary files (Rummagene). Names were converted to human gene symbols, whatever the organism studied; row order is not kept.

Column: Table_1.XLSX-Sheet2-GENE
Caption: been observed, a subset of which is presented in Table 3 (full table in **Supplementary Materials**)  Click here for additional data file
Genes (51): AGBL1 ATAD3A BBS9 BCR BLVRA CASP8 CD46 CEL CES1 CFH CIDEC CRYBB2 CYP21A2 CYP2B6 CYP2D6 DCLRE1C DIS3L2 F8 FANCD2 FLNC GBA1 HERC2 HLA-A HSD3B2 IDS IFT122 IGLL1 LIPI LPA MSTO1 NAIP NCF1 NPHP1 OCA2 ODAD2 OTOA PCDHB4 PHKB PKHD1 PMS2 PRSS1 PRSS2 RNF216 SLC9A9 STAG3 STIM1 STRC TNXB TRPA1 UGT2B10 ZP3
